Paper: PMC4294720
Source: Rummagene, which extracts columns of genes from supplementary tables. Genes are given as human symbols even where the study used another organism, and not in the table's order.

Column: main.nxml--Trial
Caption: total of sixteen runs. The trials listed in standard order [11] are shown in **Table 2**  The composition and observed responses of the 23 factorial design with trials listed in the standard order of this designX1D1D2D3D4D5D6D7D8
Genes (5): ACKR2 DIO2 DIO3 MAB21L3 UBA7
